Paper: PMC11960529 (part 2 of 2)
Gene lists read by software from the paper's tables and supplementary files (Rummagene). Names were converted to human gene symbols, whatever the organism studied; row order is not kept.

Column: mmc4.xlsx-Atrial_ZNF711_KOoverCT-gene
Genes (228): HMCN1, PREX2, SIAH3, MTTP, SFRP1, SEMA3D, LSR, SERPINA1, KCNJ5, ATP1B1, RGL1, TIE1, STYXL2, EBF3, FOXP1, CUBN, RAB3C, PCSK6, MYO1C, RGS16, SLC25A4, CACHD1, ADAMTS6, APOB, NFIA, SDC4, EGLN1, MMP1, APOA4, LOX, TEK, SAT1, PPP1R13L, TUBA1C, CLDN6, PPM1K, SEMA5A, LCP1, MAPK13, RBM38, MYL7, SLC7A5, SLC2A3, GAB3, FHL1, PCDHAC1, DDR1, HGF, CD24, NPNT, LIN7A, MFHAS1, FGG, CDH23, BAG3, NDRG1, ARSL, RBP4, SACK1F, DAB2, PCDH9, SRSF10, SLC27A2, SPOCK1, NKX2-5, MYO5B, DDIT4, MYL4, CDH1, HMGCS2, VCAN, IL6R, CGNL1, IGDCC3, PFKP, PPFIA2, AKR1D1, USH1C, SH3BP5, ITGA3, ARID3B, FLNA, KIAA1217, KDR, COL9A2, WWC1, CD93, ERRFI1, FAM78A, COL5A1, CRH, C2orf72, BAALC, APOE, COL6A6, ARHGAP31, SEPTIN8, HAVCR1, DACH2, CROCC, PDE1B, SCUBE1, SLITRK5, ANXA3, FOSL2, CCDC88C, IHH, TGFB2, ADGRG2, SORBS2, ACADS, TTR, IGFBP7, CHCHD10, LRP12, SERINC5, MRC1, EPCAM, KCNG1, MGAM, SLIT3, ADPRHL1, LAMP5, MECOM, ZNF660, PTPRD, TLN2, F2RL1, ID1, KCNQ2, PRR15, C7, VTN, DIXDC1, ZNF850, QRFPR, STOM, APH1B, FHIP1A, NHERF1, HOXB3, TMC4, CNTFR, APOA2, NFKBIZ, SMOC1, PRICKLE1, CKB, FN1, DGKI, FTL, SHISA2, NFIB, FGA, AHNAK, RNF145, PRSS22, ZEB2, NKX2-3, LUM, APOA1, KRT19, ADAMTS10, SEMA6D, ARID3A, LRP1B, GABRB2, DDR2, SLC7A1, AFP, CDH6, CADM1, COL6A2, EPHA3, MGAT5, COL16A1, ZFP36L1, RIPOR2, ID2, TENM3, PDE10A, SLC13A5, SPINT2, REEP6, FGB, ITGB6, MSX2, PRUNE2, TBX3, CIPC, FMNL2, GOLGA8B, MAPK4, IRAG1, LIMCH1, FAT4, HEYL, NAALAD2, KRT8, UNC5C, CGN, TBX1, KCNV1, PLS3, ELF3, EFNB2, SYNE2, ETS1, NDUFA8, MN1, KMT5B, CDH17, SLIT2, HLA-DPB1, DCX, RAB11FIP4, STARD9, SHROOM3, HEY1, ITGB2, AKAP12, LGALS3, COL14A1, KIF26B, PRSS8, SYT7, IGFN1, CDH12

Column: mmc4.xlsx-Atrial_ZNF503_KOoverCT-gene
Genes (24): GDF15, ZNF703, SCUBE3, SCN5A, NDRG1, VEGFA, CCN2, PPP1R15B, MTHFD2, PAM, RELN, KIF1A, COL12A1, FBN2, ENC1, ENO2, BRCA2, ZNF503, NPNT, AFP, HK2, ATF3, SYNPO2, TNC

Column: mmc4.xlsx-Ventricular_LHX2_KOoverCT-gene
Genes (8): GATM, CXCL14, DSG3, PKP1, SCARB1, DGAT2, FTCD, SLC28A2

Column: mmc4.xlsx-Atrial_LHX2_KOoverCT-gene
Genes (687): RPL30, SPCS3, GPR162, RPL38, RPS4X, CADM4, H2BC21, RPL5, CCNL1, DES, PTEN, PRDX1, INPP5F, TENT2, BEX3, CDC37, GARS1, SPAG9, MOB4, SPINK1, XRCC1, SERPING1, SAT1, HRC, SMOC1, MICOS13, SKP1, PSME1, TAOK2, MRPL24, ZNF10, TFRC, RPL6, SREK1IP1, GPR37, RPS21, FOXN2, MXI1, NDUFB3, PIGS, COX4I1, TNNI1, UBE2D3, ACTA2, TBCB, RPS23, PLVAP, DDX18, TEK, RPL10A, LMBR1, STAT1, ARFGEF3, NDUFA3, KIF3B, HOXB4, CNTFR, SEC23B, NAA10, MATN2, SLC35F5, RPL37A, AHNAK2, FAU, TWIST1, BTF3L4, MRC2, BRWD1, UBR2, IFI44L, POLR2L, ZNF385A, PKD1L2, ART5, MXRA5, DHRS7B, XPO1, NME1, ATXN7L3, ACTB, ARHGAP42, PPP1CB, KDM6A, ETNK1, PTAR1, FAM50A, PBX2, SEC24A, MBNL3, ALKBH7, MYSM1, ZNF513, CD99L2, VCPIP1, GMFB, AKR1B1, TRIM71, PTPA, RPS11, CDC50A, UQCRC1, SLC36A4, CECR2, MAP1A, RPL13A, GNAS, PCOLCE, TRIR, TMEM109, ANKAR, MAPK6, MAZ, RPL18A, QPRT, G2E3, MED22, EIF3I, USP11, FAM199X, RPL21, CHD1, GYPC, MXRA7, FHIP1A, ISOC2, NES, USP8, BRK1, DRAP1, PAWR, PSMC1, ZFYVE16, TAC1, MOB1A, LGR4, TMEM132A, GOLGA4, ZNF451, ADCY5, KATNBL1, RPL36, ZNF518A, C17orf113, SNRPD2, COPB1, OAS3, ICE1, SMARCD3, CCDC124, CPAP, MTMR6, H4C8, LSM7, ZNF770, ZNF292, SAR1B, H2BC12, NDUFB9, RPL9, TXNRD1, GPATCH2L, RPL34, RPS3A, RAMP2, FGD4, LIMD2, NME4, RBM39, PLPP3, TPM1, PSMB1, SORBS2, CRABP2, TLCD4, RAB3B, CD24, PABPN1, SLC5A3, ERGIC2, IFIT2, EPHB2, ZDHHC21, DBN1, FAM76B, ACAP2, CGNL1, PRICKLE1, RPL11, H4C3, INTS6, CD93, GLIPR2, H3C10, WDR27, CACNA1D, PLSCR1, ADAMTS1, RBM26, ARL5B, SPAG7, TMX3, NECTIN3, POLD2, CPXM1, MAGED2, HTRA1, BCAT1, ARHGAP1, UCP2, RIMS4, HDGFL2, HELZ2, RPS8, GFPT1, ZNF506, RPS29, STK17A, CST3, RNF11, RPL35A, ALG2, NRP2, CD164, ZNF805, DYNLL2, SHOX2, CCNT2, MYLK, ATP5IF1, PALM, RALY, PLXND1, ASB2, MTMR3, ARL6IP1, H2BC8, KIF1A, DCP2, RPL32, BAALC, SAE1, P3H4, CD82, RPSA, DENND2A, SZRD1, EIF3L, GULP1, SLC25A36, SF3A1, PHPT1, SPATA18, RPS27A, PDE8A, TMEM168, SLC4A7, LNPK, PTMA, TMEM106B, ATL2, TRH, HNRNPK, ITM2C, DR1, RYBP, NT5DC2, SELENOF, DHRS2, ZNF428, DHCR24, TDRD3, VEGFA, PROCA1, SLC22A17, RPL12, TPM2, UNC5C, RAB11B, CD63, DHCR7, ACP6, B2M, VASH1, RPS28, CEP85L, RPL35, GNA13, DHRS9, FZD1, AGFG1, USP16, LPL, CHMP4B, GDF10, ZCCHC24, PRRC1, JMY, MYL6, NUMA1, TRAPPC2L, ADGRG2, GFOD1, RPS6, ID2, U2AF2, YTHDF3, RPS12, SKIL, COL16A1, COG3, RPS2, RNF123, RRM2B, AIP, VRK2, SSR1, RPE, RPL3, DRAM2, COL6A2, STMN1, WEE1, LRRC40, TRAPPC1, HSPB1, RNF125, CBX1, RPS18, NFAT5, FAR1, PRKAA2, ATP13A3, H4C4, RPS9, USP15, PLOD2, PPP4R2, MMP15, ANKRD12, RNF181, CDH12, COX6B1, COX5B, CDKN1A, RPS14, OFD1, ARL6IP6, TPD52, TPI1, ARL8B, PCGF2, NUP58, RPL39, ARHGAP5, ZNF808, RPL31, STAG2, ZNF638, PPP4R3A, ELL2, CPA2, EMC10, RPS13, RPS20, RTL8C, CHORDC1, ERO1A, ATF3, ZC3H7A, CCDC171, U2SURP, EPHA3, H4C5, GRK5, TRDMT1, GLS, PIN1, TAF2, IARS1, LIN7C, MT-ATP8, NOP53, AQP1, PRKCSH, RPS7, ZC3H7B, RAB33A, ZNF708, TPCN2, UBA52, APBB1, PRDM16, HES4, EIF5, MAL2, ITPKB, VMP1, IRS2, NACA, TNPO1, PEBP1, QARS1, PPP1R15B, ABCD1, MT-ND4L, TCEAL4, ARHGAP31, LAMB2, NKTR, XPOT, NDUFB11, HYAL2, ONECUT2, RIOK2, COL14A1, H1-2, H4C13, ITGA9, DDAH2, CCDC88C, RPS27, PPDPF, FANCL, RBM7, SYDE2, NSDHL, CALM3, COL6A6, STARD4, KPNA5, MAGOHB, MT-CO3, UBL5, SACK1F, ALG6, FGF2, RPS25, GRIN2A, OST4, HOMER3, UBN2, PHTF2, CYB5R3, CCDC66, NR1H2, FEZ1, PIK3C2A, ZDHHC8, ATP5MJ, FADS2, MYH11, TMA7, ETFB, NCK2, FUS, THSD7A, ACTR1A, RO60, TMEM161B, MDK, SPRED1, NDRG1, CTNNBL1, LYPLA1, SNX13, SENP7, CYLD, BMP4, MYL9, RPL37, RPL14, LPGAT1, CALR, CFL1, EDF1, UFM1, ABHD13, PAPOLA, RPL10, NDUFB1, NONO, TBCA, H4C2, DCTN1, ZNF460, RPS15A, CCDC80, MFNG, TMSB4X, APLNR, CEP95, PPP2R5D, ANXA6, TBC1D32, MTA1, TENM3, RHOBTB3, OIT3, DNAJB14, H3C1, FLNB, RPLP2, PGRMC2, ZNF644, TMED7, CCNC, ENO2, HK2, ACSF2, NBEAL1, CDC42, MZT2A, RAP1B, MEIS3, ZNF207, COL6A3, CEP350, CXADR, IRAG1, FTSJ3, WLS, AKR1A1, PTMS, LDB1, RNF38, PDE4D, PSMG3, COL1A1, H2BC4, SMC5, RPL26, MARCKSL1, TLN2, SNX1, PSMB7, ZRANB2, FAM133B, LIMCH1, BCAM, ZDBF2, RPL29, CLTB, ZNF117, PPP2R1A, SPTSSA, SLC7A11, MDM2, ZNF800, RIOK3, PLEKHJ1, NDUFS6, CFAP20, MDM4, LTN1, MTREX, RASA2, EXPH5, ZNF655, COL6A1, NPTXR, H2BC13, SCFD1, LCP1, TRAM1, TIE1, PGM5, HNRNPL, RPL41, NDUFS5, NPR1, FSIP2, NDUFB10, GPAA1, NKX2-5, INPPL1, EIF4EBP1, MTDH, SC5D, NUFIP2, EIF5A, GDF15, RPLP1, CHD3, ATOX1, GALNT2, AKAP12, MATR3, AEN, IGF2, B3GAT1, SYNCRIP, USP33, MYO6, PPP1R1A, IGF2BP2, RPL27, RPL7, MLLT10, DNAJC10, KPNA3, APP, RMND5A, PFN1, GET1, MED17, CCNG1, SUCO, ANAPC15, HNRNPA1, MTHFD2, PLD3, GCC2, PGM3, RPS3, TOMM7, RPL28, ASF1A, PNMA1, PTK7, FLNA, ARSD, ROMO1, CCDC82, PARP1, ATP5F1E, ADAM28, RPL23A, RPS5, ARRDC3, OAZ2, RPL23, ACP5, RBPJ, NUCLEOLIN, N4BP2L2, RPS15, NAMPT, SULF2, TM9SF2, FKBP9, IDE, TMEM165, ATP5MF, OTUD3, NR2F2, MDFI, CPE, ADGRA2, KLHL9, HNRNPA0, UBB, SPOCK1, ATP5ME, AP1S2, NAT14, CD46, BANF1, TGFB1I1, ZNF362, SRP9, LMAN1, COBLL1, PTER, TMSB10, PARP14, USP5, ZBTB12, TUBA1A, SLC30A7, IFRD1, MOB1B, AMD1, SCUBE3, TMEM33, ARHGAP4, CAPNS1, FSD1L, ESRP1, SERF2, HLA-B, LAMP3, FKBP8, WASHC4, PARK7, SLC16A10, TSC22D3, CIRBP

Column: mmc5.xlsx-OverlapZNF711_EpiRegulators-Regulator
Genes (216): ETS2, CREB5, ZBTB14, ZBTB7A, NFAT5, SIX4, ETV1, SOX5, PKNOX1, POU2F1, E2F6, KLF6, SREBF1, NFIA, GRHL2, MGA, GATA6, ZFP82, NFYA, STAT3, HIVEP1, ZNF554, SALL4, ZNF281, HEY2, CRX, HLX, NR2F6, ZEB1, RFX5, FOXC1, PRRX2, ZNF121, E2F7, ATF4, TFAP2A, ETV6, CLOCK, ELK1, ETS1, MEF2A, OTX1, STAT2, NFIB, PBX3, HES4, GABPA, ESRRG, SP2, E2F4, BCL11A, ZNF24, CREB1, HEY1, GRHL1, EGR1, ELF1, KLF3, CUX1, CREBZF, NFE2L1, FOXO1, CDC5L, RFX2, NR2F1, KLF7, RFX1, CUX2, FOXI3, JUND, MEIS1, TGIF1, MAX, ZNF274, CREM, ARNT, ZNF770, ZNF143, KLF4, ELK3, HEYL, PBX4, JDP2, ZBTB17, TFCP2, SP3, THAP1, RORA, ALX1, SMAD2, ZNF219, AR, PAX3, TBX20, TEAD1, ZFX, IRF2, USF2, SP6, FLI1, ZNF331, E2F1, KLF12, TCF3, NR2C1, NFYB, FOXK1, GMEB2, IKZF2, NR2C2, MZF1, NR2F2, GLIS3, PITX2, SP1, ELF2, IRF3, ZNF76, TCF4, TCF12, ELK4, ZBTB33, GATA3, MSX2, PPARA, KLF5, BACH2, FOXN3, LHX1, NFYC, ENO1, ZNF260, STAT1, ZKSCAN1, NR3C1, KLF13, GZF1, PBX2, SMAD3, HOXB2, RFX7, ZFP3, E2F3, PPARD, TGIF2, NKX2-5, TEAD3, FOS, TFDP1, PBX1, FOXK2, RFX3, MEF2D, JUN, NRF1, ATF6, RXRA, CTCF, PPARG, ESR2, SP5, TBX18, MAZ, TCFL5, PATZ1, TBX5, MEF2C, ZNF146, RARB, SOX4, GATA4, ZNF148, SOX6, MEIS3, KLF11, AHR, MEIS2, MAFG, USF1, CREB3L2, ERG, ETV3, HIVEP2, SREBF2, YY1, FOXO3, REST, PLAG1, PRRX1, BACH1, FOXN2, PRDM1, ATF2, RBPJ, KLF2, PKNOX2, ZNF8, ERF, NR1D2, GATA5, SP4, OTX2, SOX2, LHX2, MYC, SP8, FOXC2, MXI1, ATF3, ESRRA, RXRB, TCF7L2, KLF10, STAT5B, FOXJ3, GATA2

Column: mmc5.xlsx-OverlapZNF711_aCMRegulators-Regulator
Genes (237): HNF4G, TFDP2, IRF2, SOX5, ERF, ATF4, ESRRA, TCF3, GRHL1, KLF6, HOXB2, FOXK2, ZNF260, PRRX2, SP4, KLF11, NR3C1, TBX5, ZKSCAN1, SOX9, ESRRG, STAT3, SP3, REST, GMEB2, BCL11A, ETV1, EGR1, ZFP82, SMAD2, TFDP1, JUND, GLIS3, MXI1, NR1D2, TBX18, ZNF274, KLF5, ZNF331, PRRX1, ZNF76, E2F7, FOS, MEF2C, NFYB, DMBX1, HLX, PPARG, JUN, MAFG, SOX8, CREB1, GZF1, ALX1, USF1, FOXN2, KLF2, SP1, ETV6, SREBF1, MZF1, SHOX2, MAX, PBX1, PLAG1, ERG, GABPA, BACH2, NFIA, NR2C2, NR2C1, ATF2, FOXF2, FOXH1, KLF10, TBX2, RXRB, ZNF146, ZBTB7A, ZNF384, GATA5, SOX17, ZBTB33, TFCP2, MEIS3, RORA, FOXN3, OTX2, RXRA, IKZF2, FLI1, HEYL, E2F5, SP7, TCF12, STAT1, RFX4, CREB5, TBX20, BACH1, RARA, PAX3, MEIS1, IRF3, NR2F6, HES4, CUX1, SRF, STAT2, ZNF431, RXRG, MEF2A, ETS1, MYC, E2F3, E2F1, PKNOX2, FOXO3, CREBZF, FOXC1, ZNF24, PITX2, HEY1, ZNF8, PKNOX1, ETV2, ZNF554, ZNF281, KLF4, PPARD, ARNT, NFYA, AR, KLF12, SMAD3, YY1, RFX5, SP6, SP2, MEIS2, FOXA3, ALX3, MGA, ATF3, HIVEP2, SOX6, ZFP3, TBX1, ESR2, USF2, FOXK1, FOXC2, SMAD1, PBX3, TCF21, E2F2, HINFP, CLOCK, SP5, TGIF1, PBX2, ZBTB17, ZNF219, CDC5L, ZFX, GLI3, CREM, ELK1, RBPJ, KLF7, NFIB, PBX4, CRX, TCF7L2, KLF13, RFX6, THAP1, KLF3, ATF6B, MSX2, SALL4, CREB3L2, ELF1, SOX7, TCF4, ZNF770, ENO1, TCFL5, RARB, ZNF148, RFX1, TEAD1, ATF1, RFX7, ELK3, ZNF121, ELF2, NR2F1, POU2F1, ATF7, LHX2, ATF6, GATA3, HIVEP1, PPARA, PRDM1, LHX1, SREBF2, GATA4, AHR, STAT5B, NFYC, RFX2, NKX2-5, KLF8, CTCF, HOXB4, FOXJ3, NR2F2, E2F4, PATZ1, CUX2, SIX4, MAZ, RFX3, E2F6, ELK4, SIX5, GLIS2, NFE2L1, HEY2, TGIF2, ZNF143, SOX4, ETS2, NRF1, GATA6

Column: mmc5.xlsx-OverlapZNF711_vCMRegulators-Regulator
Genes (214): ARNT, MYC, LHX2, TCF12, ETV1, OTX2, TGIF2, NRF1, ALX1, SOX8, SOX5, PITX2, CLOCK, GABPA, GATA3, ZFP82, SOX6, FLI1, RARB, PPARG, KLF11, POU2F1, ZNF770, TBX2, SMAD2, HIVEP2, RFX2, TFDP2, TCFL5, CREB3L2, PBX4, STAT5B, RFX7, CREBZF, KLF6, LHX1, MEIS1, NFYC, ATF2, ZSCAN26, TFDP1, PLAG1, IRF3, NR2F2, SIX4, PBX3, BACH2, RXRA, NR2F6, MAX, FOXN3, SP3, ZBTB14, RORA, JUND, ETV3, ZBTB17, TBX5, SMAD3, PRRX1, NKX2-5, ZBTB7A, BACH1, MEF2A, SP2, NR1D2, PATZ1, MEIS2, E2F6, ELF1, SP1, GMEB2, CREB1, MEF2D, USF2, USF1, RFX3, IRF2, ZNF281, TEAD3, TEAD1, RBPJ, PKNOX1, HEY1, RXRG, SRF, FOXK1, MAZ, TBX20, TGIF1, KLF7, ZNF24, KLF2, GLIS3, E2F7, GRHL1, GZF1, ATF3, KLF13, HOXB2, RFX4, NFIB, ENO1, E2F3, ESRRA, NFYB, FOXC2, HIVEP1, STAT2, STAT1, SP4, NR3C1, THAP1, FOXK2, FOXN2, NR2C2, SOX2, ETV6, KLF5, FOXJ3, TEAD2, ETS1, PBX1, KLF12, PROX1, SOX7, PKNOX2, MXI1, E2F1, GATA5, GATA2, NFE2L1, REST, ZFX, ZNF8, TCF4, HES1, GLIS2, ZBTB4, HEYL, SALL4, ELF2, JUN, SREBF2, SREBF1, ZNF148, GATA4, MZF1, PAX3, TFCP2, TCF3, MEF2C, RFX5, ZNF143, ZNF274, MAFG, SOX9, STAT3, ZKSCAN1, NR2F1, MSX2, ESR2, MEIS3, ZFP3, SP6, ERG, FOXH1, EGR1, ELK3, MGA, NFIA, PRRX2, ZNF121, ZNF76, PPARD, ZNF554, CREB5, MAF, ETS2, CUX1, HES4, HEY2, ZBTB33, FOXF2, PBX2, OTX1, RFX1, ATF6B, NR2C1, E2F4, ZNF219, CDC5L, NFYA, AR, HIF1A, PRDM1, NKX2-6, SIX5, ESRRG, TBX18, YY1, ELK4, KLF3, ZNF331, FOXO3, ATF4, AHR, GATA6, SMAD1, PPARA, ERF, FOXC1, KLF10, ATF6
